Source: Rummagene, which extracts columns of genes from supplementary tables. Genes are given as human symbols even where the study used another organism, and not in the table's order.

Genes (9): CD274, CTLA4, ERBB2, ESR1, FOXP3, GZMA, GZMB, IFNG, PRF1
Column: 41523_2024_636_MOESM1_ESM.pdf-12-Unnamed_0; 41523_2024_636_MOESM1_ESM.pdf-13-Unnamed_0; 41523_2024_636_MOESM1_ESM.pdf-14-Unnamed_0; 41523_2024_636_MOESM1_ESM.pdf-15-Unnamed_0

Paper: PMC11026378
